Source: Rummagene, which extracts columns of genes from supplementary tables. Genes are given as human symbols even where the study used another organism, and not in the table's order.

Genes (1133): SLC25A6 HSDL1 DDX28 MCEE GPD2 ATP23 BCL2L13 MTX1 MTERF1 COA6 FDX2 SLC25A35 PPIF PDK2 MTFP1 GLRX2 CLPP SARS2 MCCC1 LYPLAL1 NDUFA6 HOGA1 RARS2 HSPE1 UQCRQ GHITM NDUFAF5 PCCB ACAA2 MRPS18A BNIP3 CPT1B NDUFA10 NDUFV3 ME2 MTX3 MTHFD2L PMPCB NDUFB5 MTRF1L HINT2 MT-CO1 AUH CASP9 DUS2 CSKMT RSAD1 SUOX OMA1 MRPL52 BOK MTRF1 ANTKMT TRIT1 CHCHD3 TIMM17B MGST1 MGST3 MRPL55 PPA2 DNLZ ACOT7 CYP24A1 MRPL53 L2HGDH PLPBP AHCYL1 THNSL1 VDAC3 CA5A CLYBL NUDT5 TRMT2B MARCHF5 NDUFA3 NDUFB9 NDUFS2 PMPCA MPST MTHFD1L SARDH ACOT13 MFN1 MTIF2 PRODH2 MSRB3 NDUFAF1 SPG7 SQOR MTCH2 NDUFAF8 COX14 UQCRC2 COX11 CRY1 MAOA MTFR1 CYP27B1 NDUFA9 NNT COMT RBFA TIMM10B COA4 COA3 MLYCD SOD2 MFF SLC25A5 UNG TRMT10C DNAJA3 HSPA9 SLC25A43 SLC25A20 PYCR1 STOML2 DGUOK MIMS2 RMND1 PXMP4 COQ4 PHYH METTL4 MDH2 COX18 ME3 KYAT3 MRPL22 OAT COX16 ACADS ALDH18A1 PHB1 MRPL10 PICK1 ACAA1 ACSL6 IDH2 PANK2 PDK3 SIRT3 RMDN3 ACP6 CPOX COX17 UQCRFS1 ISOC2 VDAC2 ETFBKMT SLC25A14 FASTK RCC1L FASTKD4 LYRM2 HEBP1 ATAD1 C15orf61 ALDH1L2 HADHB ACSM1 STOM MT-ND6 MRPS26 NDUFB4 PPOX GLOD4 PDP2 SIRT5 ALDH3A2 SEPTIN4 ATP5ME ATP5MC3 GRPEL2 VWA8 HARS2 D2HGDH MCUB NAXE ACSM3 LETMD1 TXN2 TIMM44 NGRN IMMT ADCK5 MRPS12 COA1 COX7A2L FASTKD1 CLPB SDHB NDUFS7 LIAS AASS UQCR11 PDE2A ACADL LDHB PTRH1 MRPL11 HCCS MRPS6 MRPL19 GADD45GIP1 SFXN2 NDUFAF3 DHRS1 HSPD1 CCDC127 HIGD2A SLC25A37 ACO2 OTC TTC19 ARMC10 BCKDK NDUFB8 SIRT4 MTFR2 LYRM9 MTPAP AURKAIP1 COQ5 SLC25A15 ALDH1L1 BDH1 SLC25A36 COMTD1 ADCK2 ATP5MK BCAT2 ATPSCKMT BPHL PTPMT1 AIFM3 NDUFB2 POLQ CHCHD6 PRDX4 OXLD1 NDUFC2 SLIRP LIPT1 PAICS NDUFB1 MIX23 GUK1 CRAT MRPS22 NARS2 CYC1 ABCD3 COQ9 CHDH GPAT2 MRPS24 MRPL20 LAP3 MTO1 PUSL1 PDPR AGXT2 PARK7 SNAP29 APOO NDUFAF2 ARMCX6 DMAC1 DARS2 PIGBOS1 DHRS2 CLPX CDK5RAP1 PTGR3 AGK PLGRKT MGME1 ELAC2 MPC2 NEU4 NOCT RMDN1 MRPS15 NT5DC2 DBT POLDIP2 MRPL47 IVD SND1 ACAD8 UQCC1 MIGA1 DNAJC30 TARS2 MRPL21 TMEM177 MT-ND1 SLC25A29 ECHDC2 ATP5MC2 COX7A1 SDHC CMC1 TRMT61B GPT2 ETFB ALDH1B1 COX8A GCAT SLC25A11 TCAIM DCAKD GLUD2 METTL5 NDUFB10 ALDH5A1 RHOT2 GATB NUDT2 SPHKAP MRPL34 PTCD2 GFER NMNAT3 METTL8 NTHL1 NDUFS3 MOCS1 SLC25A10 MTERF2 SDHAF3 UCP2 RDH14 PISD NDUFS6 THEM4 GLS IDE ETHE1 HTATIP2 MPV17 NDUFAF6 MACROD1 AKR7A2 COA7 PRIMPOL XPNPEP3 MT-ATP6 TIMM22 PLSCR3 ETFA GSTZ1 PRKN TMEM126A C5orf63 FAHD2A MTFMT MRPL41 PRDX6 GRSF1 CAT CHCHD2 MRPL1 TOP1MT SLC25A18 SFXN4 TIMM10 SLC25A25 OXCT2 PARS2 CARS2 PCBD2 MRPL54 PRELID2 ATP5F1C PET100 ACOT9 ACAD11 OSGEPL1 MIGA2 MGARP CHCHD1 AKAP1 BNIP3L MTFR1L ATP5IF1 CKMT2 APOOL MT-ND3 NADK2 AK3 BCKDHA STARD7 HINT3 ATP5PF RHOT1 VPS13D FDX1 MRPL38 NDUFV1 SLC25A21 NME6 FAHD1 MRPL30 COQ3 PGAM5 YBEY FIS1 ATAD3B ACOT2 SHMT2 MRPL9 TFB1M HTD2 SLC25A52 DMAC2L COA8 TMEM14C PRELID3B SLC25A39 MIEF1 NIPSNAP3B SLC25A38 TMEM205 FKBP8 DMAC2 ABCD1 PCK2 SLC25A22 ABCB6 MRPS27 ALKBH1 MT-ND4 COQ10B BBC3 C8orf82 MTX2 EXOG MRPL35 MTIF3 MRPL51 SLC30A9 SLC25A31 HAGH TOMM20L STX17 TEFM MECR MRPS33 MTARC1 GDAP1 NDUFAF4 CKMT1A ACOT11 DBI ACSF2 COX7C NDUFC1 MRPL45 ACADVL NUDT8 DHRS4 VARS2 OGDH MRPL36 ALDH6A1 SPR ACSM5 SYNJ2BP HMGCS2 DAP3 DCXR ABHD10 MRPS14 HMGCL MRS2 C6orf136 OGDHL MRPL42 MAVS MRPL24 BCL2L10 AIFM2 QRSL1 TOMM70 ADHFE1 MRPL13 MRPL17 CYP27A1 NUDT13 SLC25A47 UCP3 NFU1 UQCC2 MRPL16 MT-ND5 ASPNAT MICU2 MAOB TRIAP1 SDSL RFK THEM5 TIMM13 RAB24 GOLPH3 AK4 MRPS17 NSUN3 GLRX5 HIGD1A MTHFD2 OCIAD1 GLYAT TIMM21 MTERF4 MTRFR PYURF ECHS1 DNAJC19 RAB5IF MT-ND2 ATPAF2 ADCK1 ABCB10 CPS1 ATPAF1 NDUFA13 TRMU ATP5PB WARS2 MTARC2 MRPL18 NUDT9 FASTKD5 PREPL CRYZ GLUD1 COX10 HSD17B4 SUPV3L1 PPM1K CYCS MCU UQCRH TRAP1 SELENOO PRODH SLC25A13 COQ8A ATP5F1E SETD9 REXO2 HSDL2 GATM ANGEL2 CMPK2 MRM3 FASN OSBPL1A SDHAF1 MRPL4 NSUN2 HADHA COX5B NDUFAB1 NBR1 CEP89 SLC25A44 HDHD5 CBR4 TMEM11 PITRM1 SLC25A16 SLC25A33 DLAT IBA57 ACSF3 NAXD OPA1 COX4I1 TOMM5 NDUFA12 TRMT1 UCP1 ABCD2 IDH3A EHHADH FDXR ISCA2 SPHK2 DIABLO PPTC7 SLC25A30 PUS1 ECH1 MRPS16 YME1L1 MPV17L2 ABCB7 ARMCX2 AGMAT MSRB2 MRPS21 LACTB CHCHD7 RPUSD4 MTG2 MICU1 BOLA3 SLC8B1 IDH3G UQCRC1 ATP5MC1 COXFA4L3 DELE1 AFG3L2 SLC25A32 TMEM70 MRPS35 MRPL33 ATP5F1D FTH1 FLAD1 NDUFB3 OXCT1 TST MRPS28 TIMM29 COASY CISD1 ETFRF1 MRM2 AGPAT5 FAM162A SUCLG2 PNPLA8 KGD4 PXMP2 SCO2 CISD3 DNAJC28 COX19 ACAD10 SLC25A1 DHX30 MPC1L GATD3 HAO2 CKMT1B UQCC3 HTRA2 ALDH4A1 RPIA IMMP1L ALAS2 ATP5F1B ATP5PO NDUFA2 SDR39U1 NDUFA7 MRPS34 SLC25A40 SLC25A46 COX7B TIMCC MPC1 MARS2 CHCHD5 COX6C MTRES1 PRELID1 GLYCTK COX15 MRPL32 TK2 NUDT19 AARS2 MRPL15 ARG2 LETM2 POLG2 MRPS18C MIMS1 GARS1 NT5M STAR COXFA4 MRPL50 EARS2 HSCB SLC25A24 COQ10A PRELID3A RECQL4 DNA2 GFM2 BID BIK RTN4IP1 MCL1 RPUSD3 BCL2L1 CHCHD4 MCUR1 ECHDC1 ALDH7A1 ROMO1 DNAJC11 PRDX5 TMEM143 SUCLA2 PRKACA TRUB2 PNPO GCSH CYP11B2 NSUN4 SDHD NLRX1 GSR PDF MTERF3 PABPC5 MICOS10 TMEM65 GLDC MRPS10 TUFM PNPT1 LETM1 METTL15 FOXRED1 MRPL3 PDK4 RNASEH1 ACSS3 NDUFS5 CYB5B BCL2L11 AFG1L LACTB2 LDHAL6B GPAM GTPBP6 IFI27 MTCH1 CYB5R3 PRORP FDPS TOMM7 GLS2 MRPL37 CPT1A TOMM34 PDHA2 USP30 ACADSB SUGCT MCRIP2 MT-ND4L UQCR10 OPA3 PDK1 RDH13 PTCD1 OXSM SDHAF2 NUDT6 NDUFA5 COX6A1 LRPPRC COX7A2 CS YRDC METAP1D OCIAD2 SLC25A45 PDHA1 SPRYD4 IDH3B DMPK CBR3 CRLS1 MYO19 ACSM4 COX7B2 TSFM OXA1L SURF1 NFS1 SLC25A34 C2orf69 BCL2A1 DTYMK CHCHD10 BLOC1S1 TOMM40 ISCA1 ARMCX1 TMLHE TOP3A SPIRE1 SOD1 MRPL27 TSTD1 TIMM8A PC DNAJC4 MRPS5 ACACA EXD2 DECR1 AADAT NAGS LIG3 PYCR2 AK2 ATP5MJ TOMM6 SERAC1 TACO1 COQ6 ACSS1 MTG1 CA5B COQ2 TOMM40L SDHA FTMT COX6B1 LARS2 YARS2 ADCY10 UQCC4 PEX11B FH ECI2 PTGES2 ATAD3A DLD TFB2M MSRA ALDH9A1 SLC25A41 FAM185A NDUFA1 ENDOG SLC25A4 FASTKD3 FHIT ARF5 MRPL49 HSD17B8 CHPT1 NME4 MYG1 TAMM41 GCDH LYRM7 MRPL2 TOMM20 AKR1B10 PET117 POLRMT MICU3 PLD6 FXN GFM1 MIEF2 COX8C TOMM22 ATP5MG DHTKD1 ALKBH7 RIDA TIMM9 SMDT1 TDRKH ACOD1 MRPS9 TWNK ATP5MF PDSS1 HPDL SLC25A53 ACSM2A OGG1 MRPS2 GPX4 PDP1 TRNT1 IDI1 METTL17 MCCC2 NIT1 BAX LDHD NDUFA8 MRPL23 LIPT2 MMADHC BCS1L MRPL43 MRPL40 ABHD11 PHB2 FBXL4 TMEM186 ALDH2 GTPBP10 SCP2 ACAT1 NDUFA11 PDE12 CROT UQCRB ATP5MF-PTCD1 SLC25A48 PCCA MISO1 PRDX3 SLC25A27 LONP1 GUF1 HSD17B10 LYRM1 ACCS SCO1 MRPS18B NDUFB11 CCDC51 MT-CYB EFHD1 HINT1 PDHB ECSIT ACSM2B GSTK1 MRRF TFAM CASP8 MRPL12 ABCA9 MRPS25 MRPS23 NLN PRXL2A MUL1 PINK1 SDHAF4 BOLA1 NIPSNAP2 ACADM SLC25A28 MRPL39 COQ7 MCCD1 SERHL2 MTHFS PNKD COX5A PGS1 CMC4 ACLY MCAT KMO FUNDC2 NDUFB6 SLC25A3 PDSS2 GOT2 FMC1 MRM1 MT-ATP8 DHODH DUT ARL2 C1QBP MRPL57 MRPL46 SFXN5 AGPAT4 SFXN3 BCKDHB AIFM1 GRHPR PIF1 PMAIP1 MRPS11 CYP11A1 ACSL1 CPT2 BCO2 COX6B2 SLC25A12 COX4I2 HDHD3 TIMM17A THG1L SMIM8 PDHX NDUFB7 CPT1C AMACR GTPBP3 AGXT IMMP2L FUNDC1 MIPEP ARMCX3 POLB FABP1 TRMT5 HADH ECHDC3 MICOS13 OXR1 ISCU MMAB SFXN1 SLC25A51 NIPSNAP1 COA5 SAMM50 MMAA TIMM50 BCL2 POLG OXNAD1 MRPS7 MRPL44 PTRH2 CYP11B1 NOA1 BAD NUBPL NT5DC3 NDUFAF7 DMGDH BAK1 SLC25A19 QTRT1 TIMM8B FPGS GPX1 LYRM4 DNAJC15 MPV17L VDAC1 NDUFS4 MRPL58 ATP5F1A COX20 ACAD9 FECH COQ8B MFN2 DNM1L ATP5PD TIMM23 SSBP1 FKBP10 TMEM126B MRPL48 ETFDH ECI1 MRPL14 MUTYH CCDC90B STYXL1 NDUFV2 MRPS30 EPHX2 NIT2 MT-CO2 TXNRD1 NME3 APEX1 IARS2 TSPO PRDX2 MALSU1 NDUFS1 FASTKD2 PRSS35 ALAS1 TIMMDC1 HEMK1 ABAT HIBCH NIF3L1 HIBADH MT-CO3 AMT PAM16 FARS2 ACACB CASP3 MMUT SLC25A23 QDPR MRPS31 NIPSNAP3A SPATA20 MRPL28 SLC25A26 GATC SUCLG1 NRDC ERAL1 GRPEL1 TXNRD2 CMC2 NDUFS8 SMIM20 DHRS7B SPATA19 PARL DGLUCY SLC25A42 LYPLA1 RTL10 BCL2L2 PTCD3 DLST AKAP10 SPTLC2 COX6A2 MAIP1 KARS1 ABCB8
Column: 11033_2026_13199_MOESM4_ESM.xlsx-List_of_NuMTs_from_Mitocarta-Complete_list_of_NuMTs_based_on_the_list_of_genes_identified_in_humans_contained_in_the_MitoCarta_3_0

Genes (1117): S1PR5 ABCA2 KIFC3 HOXA5 ACAD9 FGD5 CLPTM1L HMX1 KCNG4 FGFR2 HSP90AA1 MAN2A1 PDGFRB JAKMIP3 UBE2E2 AMZ1 AGXT SLK ITFG2 RUNX3 ST3GAL1 RNF4 TRNP1 GIMAP8 SP9 FOXK1 SPATA19 IRX1 TTC7B KIAA1755 SMPD3 DPH6 CRTC1 HMGXB4 CALHM3 PRDM11 SHH ARL6IP4 GLCCI1 ANKS1A MYOM2 NDUFAF4 KLF11 ZNF831 WWC1 FAM174B SMIM32 AFDN RRBP1 MARK2 CHD1L ARHGEF19 GATA3 HSD3B1 CMTM2 PCDH1 SLC12A7 PSMG4 CSMD1 PPP1R12B ASAP1 SHANK1 QKI LAMP1 LPIN2 ELFN1 SLC35E4 SEC14L6 RTP5 ARID3A MAP2K7 PEMT SLC29A4 SLC22A7 TERT DENND11 CYSLTR1 AIF1L GPD1L TBX1 RIPOR3 SUSD2 NCAPH LENG8 CPEB2 KCNT1 ADSS1 PAXIP1 FAM20C DYNC2I2 SLC7A4 AKTIP LYL1 GGACT NEURL1B CTSD HGFAC BANP TPCN2 TEKTL1 NCCRP1 SLC29A2 B3GNT7 KIAA0040 IGFN1 FAM3B NFATC2 KCNH8 POU2F1 CACNA1B FZD10 PSMG3 IGF2 LRRC47 CCDC186 GTF2IRD1 ZNF536 MALL PGGHG CCDC68 PPP1R12C KIF6 GNA13 CNBP FUS PLAT AJM1 CLEC3A MAN1C1 DPF3 PANK2 TMCC2 COLEC11 SPATA13 DNAAF5 ZNF280A DBF4B AXIN2 DIRAS1 ZNF74 NRN1 POP4 DAP CSRP1 RAB20 PLA2G2A DPP3 RBM19 UBAC1 LFNG CTNND1 CNDP2 RABL6 TECTA COL6A2 PSMC3 TNNI2 JOSD2 CASTOR1 CASZ1 PDGFA SCUBE1 HRC FRMD1 GLP1R SLC25A1 ARL2 MXD4 XRCC3 CTU1 HSPB9 PUDP MDFI DACT1 CLDN17 KLK5 WWC2 NAV1 SLC25A22 OR5D18 RXRA OTOS MED22 CASKIN1 DOK7 IL15RA ROPN1L RNF126 TNS1 EXOC3L2 EVA1C SSTR5 GPRC5C COL17A1 MEI4 GRM3 PHLPP1 TEKTIP1 GAS6 TRAP1 SALL3 SPECC1L TSKU SP3 MRPL58 PLEKHA1 INF2 CTBP2 IRF4 KCNQ2 ERMARD NKPD1 CCDC89 SYTL1 TRMT44 PRKAG2 NOVA2 TRMU PCDHGA8 PES1 SNX33 ENPP6 NBL1 VASH1 ANTXR2 DSEL DLL1 PTPN1 NAT1 ASB18 GGT5 ADCY5 PIGG SNAPC4 GSG1L SRF KCNA1 ELN TLR5 KIF21B PHACTR1 DEPTOR MTIF3 DUS1L POU2F3 NEU1 TMEM192 MCM7 SNRPD3 TAS2R1 SLC7A1 ZBTB7C KIF13A TBC1D5 EPS8L1 TMEM18 FIZ1 EBF3 NCBP1 A4GALT MAF GPSM1 MDGA1 MCF2L KIAA1671 ARHGEF16 TXNDC5 SPATA1 HIPK4 PWP2 CLEC2L ZNF280B CAMSAP1 FGR NLGN4X ELMO1 IGFALS DEFB4A DRC11L ST8SIA5 MCEE LCN1 CCBE1 MN1 GTPBP4 TOR4A HCCS OBSL1 FCSK ZNF524 RBM14 BRI3 TPP1 ING1 RAD23B RNF144A ZBED4 CRYAA YJEFN3 CDYL ISCA2 CELSR1 ITPKB MUC2 IGSF21 RAB3IL1 KIF25 WNT7A ZNF853 GPIHBP1 SHANK3 DCAF8 CIST1 TLX1 NOTUM TNC INPP5A SYCP1 BOP1 PRG3 LGALS9 MYT1L HS3ST3B1 GPR37L1 ABCC1 ASPG WDR7 KCNA10 CHRNA10 CUL9 ZXDC ASPNAT GYPC BRF1 DIO3 SCNN1D NKD2 ADRA2C ATP1A2 NKX2-5 HNF4A QSOX2 NAT14 COL4A2 DIPK1B TFDP1 NLE1 FAM131C STS TIMM50 GIGYF1 SMARCB1 GSE1 CFAP92 CARD11 ZNF827 POLG DOK5 DYRK1A WIPI2 SYNM PIDD1 ADAMTS15 GPR35 ACHE COL18A1 KIF26A TMEM183A OR5M9 FAM20A IFI27 HIVEP1 CREBBP RIMS1 TEX29 ITPRIP IKZF1 MAMLD1 EVPL GPR143 PDE8A SH3TC1 SDS ARGLU1 SS18 ECI2 HES5 BLM LRRC3B TTLL12 MXRA8 ATP5MJ SERTM2 CROCC2 TSHZ2 ZFAND3 USP6NL SIX3 CCDC185 KIF1A TCP11 VSTM2A LRRC49 KAT2B RAB31 IDUA NOTCH1 DTX4 ENGASE ADRA2B LAMB3 ZNF653 TUBA3E NEK6 CD24 NUDT5 SCGB1C1 AKR1E2 NT5C1A STC2 KMO PRDM16 NDUFS6 ATP6V1G3 IQSEC1 BEX3 ZNF618 PLXNA1 ASS1 PJA2 LDOC1 NPRL3 RNPEPL1 CFAP161 ZCCHC24 YJU2 CHMP7 IRX4 MAN2C1 CXCL12 LETM1 ZNF75D RHPN1 N4BP3 GMDS EPPK1 MBL2 ATXN2L CSGALNACT2 FRS3 SLC16A8 MAPK1 GPR65 LPIN1 TECR RHOU AOC1 DPH7 NCAPG2 KPNA7 CAMSAP2 ARPIN STPG3 IRX5 TCF3 MAFA ESPN FZD5 GIT1 EFHB ULK1 PROK2 ATG4A AGPAT3 KHDC3L SLC41A3 PRKAR1A ZCCHC2 SLX4 PHKA2 RARB DDX59 CCDC74B SNTG2 ARVCF FBXO41 RHCG COL6A3 ALLC CHST10 SPN TCF24 NDRG1 CNOT12 STK11IP H2BC21 MLEC TBX3 CHST1 NENF IL1R2 FIBCD1 UPP1 TNNT2 DRG2 TRIM72 TWSG1 MATK SLC16A5 TMC8 FGF3 SHOX CIAO3 BACH1 ICE1 ANKRD17 P2RX3 SHROOM3 NRAP CNOT3 GTSE1 PCBP2 CHMP4B DAXX CYP21A2 VGLL4 LYSMD3 AKAP17A CRX ZSCAN2 EGR2 KCNS1 ASMT ZBTB7A HSPG2 SLC26A1 FZD3 PLEKHH3 HMCN2 APOH CACNA1S KBTBD12 TMEM151A ABCA13 TBC1D14 CCNF FKBP6 MBD2 SLC60A1 RSPH14 BRD3 VSTM2B CNTNAP4 JARID2 RD3L TTI1 GET4 NAPG MSH4 NME3 ALDH16A1 MRPS12 CLBA1 PPP1R3D LMF2 ARNT2 GAL FSCN1 MMADHC TUBGCP6 TSPAN32 H2BK1 PALLD CRELD2 NFATC1 ZBTB14 SCN5A RNASET2 PLXNA2 CLDN4 SLIT3 FCN1 ZFYVE28 LGALS3BP LAMC3 NAXD NDUFV1 TJP2 F2RL3 SDK1 ASIC2 STK32C SOX9 ANKRD53 SHISA4 PTK6 PDE10A ZNF8 ACOX3 UNCX CHST7 GALR1 IGLL1 WIPI1 TRAPPC10 TENT4A NUP85 HAUS8 CLDN5 TSSK6 DPM2 UBE3C ISG20 PAPOLA GLYATL2 MTERF4 MRPL13 TIMM13 ZNF786 RCC2 OR1K1 AP1AR ARFGAP2 ENPP2 HDAC4 DGKD PPP2R3B PPIF TRPS1 PTPRN2 RHOBTB2 ZFAT ZAR1L LMTK1 CCDC8 ENTPD6 UCK1 CLN8 ARC RPS6KA5 SAXO1 CAMTA1 MFAP2 SLC6A3 WNT7B GNAQ XKR5 KIR3DL2 GPR132 NACC2 FBXL19 CACTIN TMEM255B PAPOLG THBS2 FES GABARAP COTL1 NUDT15 LMTK2 IFITM3 EMC10 NFATC3 PTPRJ ERICH5 KITLG KIF19 APEH TRPM5 NFIA HMX3 TBX4 S1PR4 SDHB ZFP28 SLX9 NSUN2 SH3PXD2B SPATS1 RPN1 TTC34 SSX5 ZHX3 PLA2G6 CD248 DPYSL4 SPRED2 MAPT THAP4 SPON2 ADGRA1 NWD1 CEACAM1 OPLAH CFAP65 LCK HDLBP USP20 FBXW5 RADIL FGFRL1 ADGRB1 LGI3 NLRP6 ADCK2 SPACA7 UCKL1 ACSF3 AGPAT2 HTRA1 SIGIRR LRP10 LINGO1 CCL25 MYO15B DBH PDE6B COL5A1 ARHGEF7 GIMAP4 CDC45 RGS3 SLC75A1 DGCR6L ERFE GPR17 LRPAP1 SLC67A1 ZNF217 ZNF862 LRRC14B ZNF784 UBXN10 PARVG AFF3 CHST12 ADORA2A SORCS2 LAD1 MYH7 TNRC18 ZFHX3 TAB3 GPC1 CIDEA MYC TULP4 CHST13 ARRB1 KRT14 PIM3 CPLX2 VRTN SERPINB5 ZNF518B SERPIND1 ADRA1D WNT4 FAM110A MYBPC2 NXPH4 F7 SDK2 EGR3 ZCCHC13 MICALL2 RGS2 SLC29A1 KLK6 FUT7 TSSK2 EHMT1 VIT PROZ HIP1R RBM15 TAMM41 SVIP TRIM63 PXDN AIFM3 FREM2 TTYH3 RAP2B BOK LZTR1 NSMF SGSM1 AHSA1 OSM SEC11C RTN2 SDR9C7 NR0B1 MYMK OTUD5 BCR DNLZ CDKN1C PLEKHG1 SACS GNAZ EFNA5 FOSB NPAS2 FRMPD2 RTN4RL2 PROX1 UBR4 SEC61A1 KCNJ14 TDRD9 LAX1 U2AF2 MYH14 KCTD15 PPP1R7 EPHB2 RUNX1T1 NR2C2 BCL2 BMP8B MMP7 AQP12A SLC6A19 CHPF2 SFT2D1 LRRC4B LRCH4 APLNR RCOR1 TAF5 CRB1 SH3RF3 SLC22A23 ZFPM1 ADAMTS4 KHDRBS1 SLC2A6 ACKR3 CALM1 MED10 SLC16A6 RTN4R ZNF835 DLG2 MBOAT2 KIR2DS1 CCND1 FOXF2 PI4KB NKX6-2 TMEM88 CBARP SLC68A1 SH2B2 SCARF2 ACTL8 CDK5RAP2 KLHL40 FGF6 VSX2 TACC2 SLC5A2 RREB1 BASP1 GLB1L3 AKR7A2 CBX2 USP19 PLXND1 HSPBP1 NCS1 CTTN PTRH1 SIK1 ZFYVE21 CPZ GJA10 GPR31 FAM107A UBE2T FAR2 RFC2 RESF1 LOXHD1 ENOSF1 SLC30A1 FLT4 TMEM179 PTGDS KANK2 KCNK10 PEX5L TNFRSF10D GPATCH2 ATP11A GPR26 VRK1 BCL9L ZNF787 ZNF532 ALOX5AP FOXI1 PDE5A LY86 STK35 GALNTL5 SLC39A11 PPP1R3E COL6A1 RELT BARHL1 PFKP TMEM232 DYNLT4 ARSH INSIG1 GPS2 PLCXD1 AMN KLC1 KLF15 ARMC3 GRN NRARP HELZ MGLL KLHL22 SOX8 SFMBT2 ADAMTSL2 SERAC1 PCP4 NEDD4L FAM204A RPL39 KCNAB2 ABTB1 HUNK KCNG1 GSC NCAM1 CT55 PLD4 ARHGAP35 MAN2A2 MED30 REXO1 NR5A2 CNN3 FARP2 MYO16 TRIB2 PTCH1 PPP6R3 MPC1 PCBP3 CEBPG PTPRE TUBGCP3 ST18 CACNA1C BRINP1 SLC16A12 RABL2B SNX30 AP5Z1 C8G MTRES1 ANO8 ZNF746 CDH3 UNC93A CDC42BPB CLIC3 TM7SF2 TBL1X IRF7 FBRSL1 FOXN3 GPR68 AJAP1 PXDC1 CCT8L2 HSPA1A PDHA1 KNDC1 SLCO6A1 SOWAHD MAMDC4 CCDC88C MYCN SRARP PAQR3 SLC2A11 HK3 FBLN1 BCAR1 SUPT4H1 ABLIM2 RLBP1 SMOC2 GPR146 CBLN4 CAMK2N1 IFI44 ZC3H12D SLC6A6 SLC9A4 SARDH PACS2 ARHGEF10L AGT PTPRC INTS6L CHRNB2 PIWIL1 UBE2O CACNG5 CDC42EP4 TRAF2 LBR SEC31B POLB HTR5A WBP2NL TSHZ1 SLC22A1 STOM GALE MBOAT4 SLC71A2 NOXA1 CCR6 KBTBD2 LGSN LMO7 KCNK13 SPACA4 RPS6KB2 ZNF444 VAV2 TPO OR5AS1 NT5DC2 SACK1H ESRRB ST8SIA3 PABPN1L PLEKHG5 CYP27B1 TBX2 MAGEH1 TARM1 PRLHR UPB1 GRB10 MYBPC3 SNED1 TUBB4B ZNF385D PLCD3 RAPGEF3 TIMM10 CILP2 BANF2 IQCE UBXN6 FLRT1 RAB36 ZNF319 RBBP6 TRABD NYX F10 SATB1 JPH3 MPZ ZC3H8 MAMSTR BRINP2 PIERCE1 SEPTIN9 PCDH20 KCNN4 OAT SLC9A3 UBE2QL1 SLC25A6 LRRC55 TAFA5 EPHA8 KCNK9 GNAS ARID1B ECE1 ATP7B EID2 CCDC166 QTRT1 MEX3B KLHL30 PPP4R1 NR1D2 FBXO15 CBFA2T3 IKBKB LTB4R ADCK1 POLN SALL4 HRH2 COMT PRF1 SAMM50 PFDN4
Column: 11033_2026_13199_MOESM5_ESM.xlsx-DMRs_ZY_vs_8C-SYMBOL

Genes (289): CTSW ATP6V1G3 VAV2 DGKZ WDR7 DOK5 KIF25 KCNQ2 GLYAT CD40 HSPG2 ICE1 AMN PPP1R7 NCOA2 ZBED4 FCN1 HDAC4 BCL2 ADCK2 PALM2AKAP2 ZBTB14 GPR37L1 ATP7B HGFAC GLB1L3 NKD2 DNLZ IRX4 CMKLR1 AFDN PHLDA2 GNAZ ZNF35 TAFA5 PRKAG2 TIMM21 ZFAND3 CEACAM1 MYBL2 LCN1 KAT2B KIF26A SORCS2 AIFM3 SLA ARHGEF7 STK32C BRD3 ARHGAP35 LZTR1 CRB1 WSCD1 UFSP1 IFITM3 CASTOR1 GRIN2C SLC6A6 TULP4 TNNI1 MTIF3 ETFB ISL2 MTRES1 RIGI TSTD1 ZNF648 NAXD MPC1 TRAPPC14 NR4A2 CAPN10 CAMSAP3 FOXN3 RBM19 TRANK1 SBF1 STS DBH PCDH20 OLFM4 SHANK2 TNFRSF10D SLC26A1 AXIN2 PLD4 IFNGR2 EHMT1 KIR3DL2 IPMK COLEC12 ASPNAT B3GNT7 SLC25A45 HTR5A BEX3 APEH LY86 ZFYVE21 SRARP ZBTB7A GAL3ST1 P2RX3 RSPH14 ZNF217 CCM2 SIVA1 CAPZB RUNX3 LAMC3 OTOS OXNAD1 CACNA1S CAPN13 KCNMB3 TBX1 SH3TC1 STKLD1 APBA2 UBE2E2 ZSCAN2 NTNG2 PDCD1 RFTN1 PDXK B3GAT1 ARK2C TRIM50 PPP4R1 XKR5 SH2D5 ACTL8 OR5D18 CCDC74B AMZ1 GPR17 MCM2 DNAAF5 FOXK1 GPR35 NLRP6 UBE2S QRFP ANKRD9 VGLL4 OLFM1 NNAT KCNG1 SIPA1 CPZ EMILIN3 KBTBD12 CNOT12 EPHB2 TRMU BCR ADORA2A H2BC21 CDK20 ING1 GPT SEC14L6 DEFB4A AGTR1 KCNK10 HMCES TSKU KREMEN2 PLCG1 CABIN1 COL6A1 SLC9A3 SALL4 CASZ1 NAV1 ARVCF BRF1 DPP6 SPATA1 ARHGEF19 ADAMTSL2 LINGO1 PACS2 PTF1A TTC7B MMP7 DPP3 ERMARD TATDN2 SGSM3 CTDSPL2 REXO4 TNC GAS6 KIRREL3 DYNC2I2 TM7SF2 MAGI1 DLGAP4 ACTN4 ARHGEF16 NR2F2 NYAP1 OTUB1 OTUB2 RAB36 GAD1 DHX16 ACO2 SEMA6B SOX8 ATG4B SNX8 STC2 SLC16A5 MMADHC ZNF787 SSTR5 IGFN1 MLN ESPN NFATC2 PRF1 PLA2G2A AP5Z1 ZNF74 PTGDS ZNF784 RAB3IL1 PTPRN2 CHRM1 SFMBT2 MAPT RARB CAMSAP1 MGLL PLEKHA7 MAFA CHST7 PJA2 KLHDC7B NOM1 FIZ1 CRELD2 HMX1 CELA3B TMEM255B LGSN LRRN1 TBXT ALOX15B CACNA1C TIMM13 MXD4 OSM MCF2L SNTB2 AK8 PRRT1B RPS6KB2 TAB3 ADCYAP1R1 AXIN1 KNDC1 NOTCH1 SERPIND1 TBC1D22A LCK SMARCB1 POU2F2 LRPAP1 DPYSL4 PLAT TMCC2 GIMAP8 PLXND1 MAN2A2 PDE10A PTMA BICRA ADSS1 TENT4A ARPIN ALPK3 MAP2K7 FEM1A ARHGEF10L REXO1 TERT
Column: 11033_2026_13199_MOESM5_ESM.xlsx-DMRs_8C_vs_16C-SYMBOL

Paper: PMC13812151 (part 2 of 2)
